Paper: PMC3896382
Source: Rummagene, which extracts columns of genes from supplementary tables. Genes are given as human symbols even where the study used another organism, and not in the table's order.

Column: pone.0085139.s001.doc-6-Gene_loci
Caption: as Axelsen & Palmgren with some possible sub-branching of class IIA (Figure S1 in **File S1**)  Supplementary Tables and Figures. (DOC)  Click here for additional data file
Genes (30): ATP10A, ATP10B, ATP10D, ATP11A, ATP11B, ATP11C, ATP12A, ATP13A1, ATP13A2, ATP13A3, ATP13A4, ATP13A5, ATP1A1, ATP1A3, ATP1A4, ATP2A3, ATP2B1, ATP2B2, ATP2B3, ATP2B4, ATP4A, ATP7A, ATP8A1, ATP8A2, ATP8B1, ATP8B2, ATP8B3, ATP8B4, ATP9A, ATP9B
